Gene lists read by software from the paper's tables and supplementary files (Rummagene). Names were converted to human gene symbols, whatever the organism studied; row order is not kept.

Genes (8): CCL13 CCL16 CXCL3 CXCL9 CXCL6 CCL23 CXCL2 CCL25
Column: nihms570297.pdf-0-CCL2_MCP-1

Genes (13): IL1RN IL1R1 IL36G IL13 IL10RB IL10 IL37 IL5RA IL1B IL17C IL13RA1 IL10RA CXCL8
Column: nihms570297.pdf-0-IL1A

Genes (8): LTB IFNA2 AIMP1 MIF CEBPB C4A CRP BCL6
Column: nihms570297.pdf-0-CARD18

Paper: PMC4183735
